Paper: PMC4242613
Gene lists read by software from the paper's tables and supplementary files (Rummagene). Names were converted to human gene symbols, whatever the organism studied; row order is not kept.

Column: pone.0112745.s008.docx-0-Gene
Caption: by Polyphen, nonsense, conserved splice site (±2) and frameshift Indels) [20],[21],[22],[23] and this study (**Table S5**)  List of genes carrying de novo protein-altering mutations as reported by Girard et al. (2011), Xu et al. (2012), Gulsuner et al. (2014 and Fromer et al. (2014) and the present study. (DOCX)  Click here for additional data file
Genes (373): SETD1A, HMGCR, PTPRG, ZNF607, HIF1A, CLPX, VPS11, CR1L, UNC13C, TMEM201, MYO18B, WRN, ARHGEF11, ITGA3, MPG, HTR2A, ITSN1, MYH9, SERPINI1, ASTL, PIK3C2B, UBQLN1, TAF13, DGCR2, LRP1, FRY, ADGRF4, DDHD2, SGSM2, URB2, POMT1, DPYD, RYR3, DDX20, SND1, KLHL17, PSAP, ZNF536, POGZ, NOS3, SCRN1, ACTA2, PML, TENM1, SLC22A23, TPR, HSPA8, NEB, KPNA1, INTS6, TLK2, MBTPS1, POM121C, BSND, MAPK8, TGM2, ZC3H10, RRP1B, H1-4, LCT, COL6A2, EPYC, KRT15, SSBP3, ZC3H6, PCNT, ALAS1, YARS1, SHARPIN, KIF13B, CEP164, SSH2, ESAM, P2RY2, COL15A1, CFAP65, SCN2A, PSG2, TLK1, CHMP2A, AP2A2, AJM1, SLIT2, TBXA2R, KLHL20, DNMT1, CD14, SLC25A1, NAP1L2, RAD54L2, MYADML2, ADGRE3, FBXL19, GNB2, QSER1, SYNM, TRH, ANK1, MARK4, CNTN3, SAMTOR, GLIPR1L2, DVL1, IFT140, MTG2, SLC18A2, PHF7, ENTREP1, MOV10, BCORL1, ASAP2, CHD4, NR0B2, ZEB1, ADAMTS3, RSBN1, AHDC1, NIPAL3, FN3KRP, FCGBP, CHRNG, HSP90AA1, NCKIPSD, GRIN2A, SLC26A8, SQLE, NVL, TANC1, CACNA1I, PYCARD, CLCN1, FAXDC2, CELSR3, ADGRL2, SAFB2, KY, NR2E3, MYOZ2, ZMYND11, KLHDC1, GFOD1, LHX6, UFL1, CRYBG3, XKR9, PTK2B, CHEK2, USP10, AK9, PLCL2, MYO18A, ACTN1, SMTNL1, OR4C46, FAM3D, PSPC1, RBBP5, TLR5, ASAP1, VPS13C, CELSR2, TREM2, ACTL7B, TTN, AOX1, MARF1, STK10, NCAN, DTX1, LRP4, CAPN9, GNAO1, HACL2, BAIAP2, ERF, GPR153, SORBS2, DLG2, WDR11, ZBTB40, KIF18A, NLRC5, MGME1, CUL3, FILIP1, LDLRAD4, ALDH1L2, PUF60, FASTKD5, PCDHAC2, PTPRJ, TRAK1, ST3GAL6, YTHDC1, KDM2B, GRID2, BIRC6, MAP4K4, ESR2, CHSY1, CHD5, PRRC2A, ARFGEF3, TANC2, PRUNE2, ATG12, DORIP1, DPEP2, NUP54, SNX31, NALCN, MIF, TINF2, SHANK1, SLC4A8, GTPBP3, ACKR1, TCP11L2, CCDC39, STK38L, TTC28, JARID2, STAP2, GTF3C2, DUSP15, MIOS, FKBPL, TSHZ2, STAG1, PRSS38, TNRC6C, DUOXA2, PAQR8, INSRR, RELN, BRPF1, FNDC9, ADCY9, CD163, WIZ, AKTIP, ABHD12, HIVEP3, ACSL5, ANO9, ALS2CL, NUP214, RASSF5, DCST1, EVI5L, SHKBP1, TNRC18, TRRAP, MACF1, FN1, RUNX3, ZNF480, MYOF, PCDH10, RECK, ADAMTS10, TMEM87B, SZT2, RGS12, TP53I13, BCAT1, TBC1D14, KLF12, FAM13C, FAT4, TSKS, PTPRF, USF3, NIPBL, VIRMA, CAMK4, PDZD2, CTNNA2, ALMS1, NPRL2, BLNK, PAQR9, FLAD1, NLRP1, DCDC1, SHROOM1, KDM5C, KDM3B, MUC6, EPHA2, RB1CC1, DUOXA1, MYMK, AKT1, TNNI1, ADAMTS17, CIC, CCDC47, RUSC1, TM9SF3, NFASC, ZBTB45, ZNF326, RARG, NCOR2, XPOT, SH3TC2, CIT, CCDC137, STAC2, NRIP1, WARS1, KRT20, CLTCL1, HUWE1, DPM1, SYNGAP1, ALCAM, ADAMTS1, UGT1A3, SLIT3, ZNF407, TBC1D10B, SYNE1, RASGRP1, THRAP3, ADCY7, PRDX6, SHOX2, N4BP2L2, CERK, SBNO1, XPR1, DNAH9, LPAR3, LAMA4, BTNL2, MKI67, SAXO6, TSPYL2, PAX5, DAGLB, NRXN1, BRSK1, INO80, MYH11, PHLDB1, ZDHHC5, UBR5, ADGRE1, FHIP2A, HIVEP1, BLTP1, CUZD1, LAMA2, ZNF77, CLEC16A, SAP30BP, SULF2, SMARCC2, MYH7B, LRRC4, KCNU1, ITM2C, CENATAC, EIF3B, EPB41L1, ZNF445, DLL4, GLS, ACSL4, PI15, CBX8

Column: pone.0112745.s007.docx-0-Gene
Caption: [19],[20],[21],[22],[23], 21 genes were found to be recurrently mutated with likely damaging DNVs trios (**Table S4**)  List of genes hit at least twice by likely damaging DNVs across all five studies (Girard et al. 2011, Xu et al. 20122, 2012, Gulsuner et al. 2012, Fromer et al. 2014, and this study). (DOCX)  Click here for additional data file
Genes (21): CD14, PIK3C2B, RYR3, RGS12, BLTP1, NLRC5, TAF13, NEB, HSPA8, SLC4A8, LAMA2, STAC2, NIPAL3, CACNA1I, CRYBG3, MYH9, MKI67, DPYD, KIF18A, HUWE1, ADGRL2
